Paper: PMC13754768 (part 2 of 2)
Gene lists read by software from the paper's tables and supplementary files (Rummagene). Names were converted to human gene symbols, whatever the organism studied; row order is not kept.

Column: 10067_2026_8482_MOESM5_ESM.csv--ModuleGenes_brown
Genes (803): AADAC, ABCA5, ABCA6, ABCA8, ABCB1, ABCD2, ABCF3, ABCG2, ABCG5, ABLIM1, ACACB, ACADL, ACAN, ACKR4, ACOT7, ACOX2, ACSF2, ACSM5, ACSS3, ACTG2, ACTN1, ACYP1, ADAM12, ADAM22, ADAM8, ADAMTS6, ADAMTSL3, ADGRB3, ADGRE2, ADGRG3, ADGRG6, ADGRL3, ADH1B, ADH1C, ADI1, ADIPOQ, ADIRF, ADPRM, ADRA2B, ADRA2C, ADTRP, AEN, AFF3, AGTR1, AHSP, AKIRIN1, AKR1B10, ALDH1A1, ALDH2, ALDH6A1, ALDOC, ALX1, ANGPT1, ANKMY1, ANKMY2, ANKRD40CL, ANKRD53, ANKRD6, AOC3, AOX1, AP1S1, AP4E1, APLP1, AQP5, AR, ARAF, ARHGAP12, ARHGAP6, ARMCX1, ARSJ, ARVCF, ASAP3, ASB13, ASB6, ASIC2, ASTN2, ASXL3, ATP13A3, ATP1A2, ATP6V0B, ATP9A, AVPR1A, BACH1, BACH2, BASP1, BATF3, BBS10, BCKDHB, BCKDK, BCL2A1, BDKRB1, BET1L, BMP5, BMP8A, BORCS6, BTBD8, BTN1A1, C14orf93, C2orf68, C3, C5, C6, C7, C9, CA9, CACNA1G, CACNA2D2, CADPS2, CALCRL, CALM1, CAMP, CARMIL1, CASQ2, CASS4, CAT, CBLN1, CBX7, CBY1, CCDC121, CCDC57, CCDC68, CCIN, CCL11, CCL2, CCL20, CCN4, CCN5, CCND1, CCNG2, CCR3, CD101, CD248, CD70, CDC50B, CDH3, CDK20, CDK5R1, CDK6, CDKN1B, CDKN2C, CDKN3, CDX1, CEACAM4, CEBPE, CEMIP, CEMIP2, CEP68, CFAP45, CFD, CFHR2, CFHR4, CHAC1, CHL1, CHP2, CHRDL1, CHST11, CIDEA, CIDEC, CKS2, CLBA1, CLC, CLIC5, CLIP4, CLK4, CLMN, CLPP, CNGA3, CNN1, CNNM4, CNPY4, COL10A1, COL11A1, COL13A1, COL15A1, COL2A1, COL5A3, COL6A1, COL7A1, CORO2A, CPA3, CPED1, CPM, CREB3L1, CRHBP, CRISPLD2, CSRNP3, CST2, CT55, CTNND2, CTSV, CWF19L1, CXCL14, CXCL5, CXCR2, CYP26A1, CYP27B1, CYP39A1, CYP4F2, CYP4F3, DCAF17, DCAKD, DCLK1, DCX, DEPDC1, DGCR6L, DGKI, DIAPH3, DNAAF1, DNAI7, DNASE1L2, DNM2, DNM3, DRD1, DRICH1, DSG1, DTX4, DYNC2H1, DYNC2LI1, E2F2, ECHDC2, ECM2, EDNRB, EFHD1, EFNB2, EFNB3, EGLN3, EGR4, EHBP1L1, EHD1, EHF, ELAPOR1, EMX2, ENO1, ENOX2, ENPP4, ENTREP2, EPB41L4A, EPB41L4B, EPHA4, EPHA7, EPHX1, EPS8, ERO1A, ESM1, ETV2, ETV4, EXOSC1, EXOSC9, EYA4, EZH1, F2RL1, F2RL3, FABP4, FABP5, FAM135A, FAM13A, FAM13C, FAM174C, FAM90A1, FAT4, FBLN1, FBXL6, FBXO22, FCGR3B, FCN1, FGF13, FGF14, FGFBP1, FHL1, FHL5, FJX1, FKBP14, FKTN, FMO2, FMO5, FOXJ1, FPGS, FPR1, FPR2, FRK, FRY, FRZB, FUZ, FZD3, FZD4, GABPB1, GAS1, GCG, GCM1, GDAP1, GGT5, GHR, GHRH, GJA1, GJA4, GLRA3, GMNN, GNAL, GOLGA6A, GOLGA8N, GOLM1, GPATCH1, GPC3, GPD1, GPD1L, GPM6A, GPM6B, GPR37, GPR68, GPRASP1, GPX7, GREB1, GREM1, GRIP1, GRK4, GUCA2B, GYG2, H1-10, H1-3, H2AC15, H2AC16, H3-4, HAL, HAO1, HAPLN1, HBD, HDAC9, HDHD3, HEY2, HLF, HMGA1, HMGA2, HNF4G, HOXA10, HOXA3, HOXA5, HOXC13, HPGD, HS3ST3A1, HSP90B1, HTR5A, HYAL3, IBSP, ICA1, ICAM1, ID4, IFT74, IFT81, IL11RA, IL18R1, IL18RAP, IL1RN, IL20RA, IL37, IL5, INA, INPP4B, INS, ISOC2, ITGA2, ITGA8, ITGA9, ITIH5, ITM2A, IVNS1ABP, JAKMIP2, JPH3, JUP, KANSL1L, KCNAB1, KCND2, KCNE1, KCNE2, KCNG1, KCNH1, KCNK12, KCNK13, KCNV1, KIAA1614, KIF20B, KIR3DL3, KIT, KIZ, KLF8, KLHL25, KLHL36, KLK14, KLKB1, KPNA5, KRABD4, KRI1, KRT18, KRT75, KRT76, KRT85, KRTAP1-1, KRTAP5-9, L1CAM, LAMA3, LAMB1, LBH, LEP, LGALS14, LGR4, LHCGR, LHFPL6, LIG3, LIMD2, LIN7A, LIPE, LMAN1, LMNB1, LMNB2, LMO3, LMOD1, LOX, LOXL2, LPAR2, LPL, LRIG1, LRP12, LRP1B, LRP2, LRRC8E, LRRN3, LTK, LUZP2, LYZL6, MAGEA1, MAGEB1, MAGEL2, MAL, MANF, MAOA, MAOB, MAP2, MAP9, MAST4, MBNL2, MBNL3, MC1R, MCCC1, MCF2, MCHR1, MCTP2, MECOM, MED25, MEOX2, MEP1A, MEP1B, MFAP2, MGAM, MGAT4C, MICAL2, MICAL3, MIF, MMD, MMP25, MOCS3, MPDZ, MPPED2, MROH9, MRPL17, MS4A2, MSC, MTA2, MTMR7, MTSS1, MTUS1, MYDGF, MYEF2, MYH11, MYLIP, MYO1B, MYO5C, MYRIP, NAALAD2, NANS, NAP1L2, NAPA, NBEA, NCLN, NCS1, NDOR1, NDST1, NEO1, NET1, NETO2, NFIB, NGF, NGFR, NIN, NKX2-1, NKX2-5, NMNAT2, NOTCH3, NPHP1, NPHP4, NPPB, NPY1R, NR3C2, NRIP2, NRIP3, NRP2, NRXN3, NT5DC2, NT5M, NTRK2, NUAK1, NUDT13, NUP62CL, OLFM1, OLFM4, OLFML3, ONECUT1, ORM1, ORMDL2, OSBPL1A, OSR2, OXCT1, P2RY14, P3H2, P3H4, P4HA1, PALLD, PALMD, PARM1, PAX6, PBX1, PCDHB1, PCDHGB6, PCSK5, PDE12, PDE1A, PDE3B, PDGFD, PDHA2, PDP1, PDPN, PDZD2, PDZRN4, PECR, PELI2, PEX11A, PF4, PFKFB4, PGR, PHKG2, PHOX2B, PHYH, PI3, PIK3IP1, PIK3R1, PKM, PLAAT3, PLAU, PLAUR, PLCB1, PLCE1, PLCH1, PLCXD1, PLEKHS1, PLIN1, PLN, PLOD2, PLP1, PLPP1, PLS3, PLSCR4, PLXNA1, PMM2, PNP, POLH, POLI, POSTN, POU2F3, PPARD, PPARG, PPDPF, PPL, PPM1G, PPM1H, PPP1R14B, PRKAR2B, PRKCA, PRR3, PRSS2, PRSS53, PRTN3, PSAT1, PTCH1, PTGER3, PTGES, PTHLH, PTPN13, PTPRE, PUS1, PXDN, QTGAL, RAB3B, RAB3D, RADX, RAMP2, RBM14, RBMS3, RCAN1, RCAN2, RDH16, RECK, RELB, REM1, RERGL, RETSAT, RFX7, RGS17, RGS4, RHBG, RHD, RIC3, RIPK4, RNF146, RNF19A, RNF25, RPP40, RSPH6A, RUNX1T1, RUNX2, S100A11, S100A12, S100A2, S100A8, S100A9, S100P, SBNO2, SCAI, SCD, SCG5, SCN3A, SCNN1B, SDS, SEC61A1, SEC61B, SELENBP1, SELENOP, SEMA3G, SEMA6B, SERGEF, SERINC2, SERPINE1, SERPINE2, SESN1, SETBP1, SFRP1, SFRP4, SHMT2, SIK2, SLC11A1, SLC16A10, SLC20A1, SLC22A2, SLC25A15, SLC25A22, SLC25A31, SLC30A10, SLC52A2, SLC6A1, SLC6A16, SLC7A5, SLC9A7, SLCO1C1, SMARCD2, SMYD5, SNCG, SNRNP35, SNRPB, SOCS2, SORBS1, SORCS3, SOX4, SPACA1, SPARCL1, SPATA7, SPHK1, SPIN2A, SPN, SPOCK3, SPON1, SPTBN1, SRGN, SRM, SRP54, SSBP2, SSTR4, ST3GAL1, ST6GALNAC4, ST7L, STAP2, STEAP1, STEAP3, SULT2B1, SV2A, SV2B, SVEP1, SYCP2, SYNDIG1, SYNJ2, SYT1, TAAR5, TACC3, TAF7L, TAGLN2, TANC2, TBC1D16, TBC1D4, TBR1, TCF21, TCF7L1, TCL1B, TCP11L1, TENM1, TEX11, TFDP2, TGM1, TGM2, THOC6, THOP1, TIGAR, TLCD3A, TLR6, TMC5, TMEM135, TMEM158, TMPRSS11E, TMPRSS4, TMT1A, TNFAIP6, TNFRSF12A, TNFRSF21, TOR1AIP2, TOX3, TPM4, TPRA1, TPSB2, TPTE, TRABD, TRAF4, TRH, TRIM2, TRIP13, TROAP, TRPC3, TRPV5, TSPAN12, TSPAN2, TSPAN5, TSPAN7, TSPAN8, TTC12, TUBG1, TUSC3, TXNIP, TYMP, UBE2M, UBE2NL, UBE2S, UCHL3, UGCG, UGT2A3, UGT8, UNC5B, UPP1, VIP, VPREB1, VPS53, VPS9D1, WSCD2, ZBTB20, ZC2HC1C, ZCCHC24, ZFHX4, ZFP2, ZFP36L2, ZFPM2, ZIC3, ZNF112, ZNF180, ZNF205, ZNF225, ZNF230, ZNF232, ZNF248, ZNF254, ZNF302, ZNF345, ZNF354A, ZNF442, ZNF484, ZNF506, ZNF551, ZNF571, ZNF787, ZSCAN16, ZSCAN31
